Paper: PMC11112507
Source: Rummagene, which extracts columns of genes from supplementary tables. Genes are given as human symbols even where the study used another organism, and not in the table's order.

Column: Supplementary_Digital_Material2.pdf-0-Variable
Genes (9): IL17A IL10 IL22 IL13 CCL2 CCL20 IL6 CCL5 IL4
